Paper: PMC11478898
Source: Rummagene, which extracts columns of genes from supplementary tables. Genes are given as human symbols even where the study used another organism, and not in the table's order.

Column: nutrients-16-03289.nxml-Table_1-Target
Genes (11): CD19, CD4, CD44, CD69, CD8A, FCGR1A, IL17A, ITGAE, PTPRC, SELL, XCR1
